Paper: PMC7324427
Gene lists read by software from the paper's tables and supplementary files (Rummagene). Names were converted to human gene symbols, whatever the organism studied; row order is not kept.

Column: 13577_2020_Article_327.nxml--Symbol
Caption: from gene databases (IPA and Gene Ontology) and the scientific literature; it consisted of 1**3**  Fourteen representative genes related to multipotency and ‘stemness or differentiation’Genes positively correlated with multipotencyATP8B1DSPICAM1INHBANNATOXTRSERPINE1SORT1SRGNGenes negatively correlated with multipotencyADGRA2ANTXR1COL1A2COL3A1ITGA8
Genes (14): OXTR, SORT1, SERPINE1, COL1A2, NNAT, SRGN, ADGRA2, ANTXR1, ATP8B1, DSP, ICAM1, INHBA, COL3A1, ITGA8
